Gene lists read by software from the paper's tables and supplementary files (Rummagene). Names were converted to human gene symbols, whatever the organism studied; row order is not kept.

Genes (17): PSMD1 RPS13 RPS15 RPS16 RPS17 RPS18 RPS19 RPS20 RPS21 RPS23 RPS24 RPS25 RPS26 RPS27 RPS28 RPS29 RPS5
Column: 41077_2024_283_MOESM1_ESM.docx-3-

Genes (16): PSMD1 RPS13 RPS15 RPS16 RPS17 RPS18 RPS19 RPS20 RPS21 RPS23 RPS24 RPS25 RPS26 RPS27 RPS29 RPS5
Column: 41077_2024_283_MOESM1_ESM.docx-4-

Paper: PMC10905914
